Source: Rummagene, which extracts columns of genes from supplementary tables. Genes are given as human symbols even where the study used another organism, and not in the table's order.

Genes (5): EMP1 B3GALT6 B3GAT3 SLC39A9 XYLT2
Column: media-2.xlsx-Sheet1-Target_Gene

Paper: PMC11142209
